Paper: PMC8702851
Source: Rummagene, which extracts columns of genes from supplementary tables. Genes are given as human symbols even where the study used another organism, and not in the table's order.

Column: mmc3.xlsx-Supp_Table_2-Supplemental_Table_2
Genes (9): GAPDH, CD274, MRE11, WEE1, CXCL3, ZBTB1, NFKBIZ, TYRO3, RAD54B
